Paper: PMC8844245
Source: Rummagene, which extracts columns of genes from supplementary tables. Genes are given as human symbols even where the study used another organism, and not in the table's order.

Column: main.nxml--Gene
Caption: and 9 nonsynonymous somatic mutations in the lepidic, acinar, papillary, and LCNEC components, respectively (**Table 1**)  Nonsynonymous and Synonymous Gene Mutations from the Primary Tumor Detected by Targeted SequencingAcinar Adenocarcinoma, %bEGFRARHGEF12CDKN2AFMN2SMAD4TP53CCND1ZFHX3BRCA1MST1RPIK3CABCL6ALKDDR2
Genes (14): TP53 CDKN2A ALK ZFHX3 CCND1 DDR2 PIK3CA BRCA1 MST1R EGFR FMN2 SMAD4 BCL6 ARHGEF12
